Gene lists read by software from the paper's tables and supplementary files (Rummagene). Names were converted to human gene symbols, whatever the organism studied; row order is not kept.

Genes (2339): AAGAB, ABCA6, ABCB9, ABCC10, ABHD10, ABHD14A, ABHD17A, ABLIM3, ABRAXAS1, ABRAXAS2, ACAD10, ACADSB, ACAP2, ACBD3, ACBD6, ACLY, ACOT4, ACP1, ACSF3, ACSL3, ACTG1, ACTL7A, ACTR10, ACTR1A, ACTR2, ACTRT3, ADAM20, ADAM32, ADAMTSL3, ADARB1, ADARB2, ADCK2, ADCY6, ADCY9, ADGRG2, ADH1B, ADK, ADO, ADRB2, ADRM1, AFG2A, AGAP2, AGAP5, AGGF1, AGL, AGRN, AGTPBP1, AHDC1, AHNAK2, AJM1, AKAIN1, AKAP19, AKAP7, AKR1B15, ALOXE3, ALYREF, AMACR, AMD1, AMDHD1, AMFR, AMIGO1, AMT, AMY2B, ANGEL2, ANGPTL4, ANK3, ANKDD1A, ANKDD1B, ANKHD1, ANKLE1, ANKLE2, ANKRD11, ANKRD23, ANKRD35, ANKRD45, ANKRD6, ANKRD61, ANKS3, ANKS4B, ANKS6, ANO5, ANO6, ANP32E, ANXA6, AOC2, AP1AR, AP1G1, AP2M1, AP3M1, AP4M1, AP5B1, AP5Z1, APBB1, APEX2, APH1B, API5, APIP, APLF, APOBR, APOL6, APOO, APP, APPL1, APRT, AQP1, ARFGAP2, ARFGEF2, ARFIP2, ARHGAP19, ARHGAP35, ARHGAP39, ARHGEF12, ARHGEF40, ARID1A, ARID2, ARID5A, ARID5B, ARIH2, ARL10, ARL15, ARL17B, ARL4D, ARL6IP5, ARMC10, ARMCX1, ARNT2, ARPC4, ARRDC1, ARSK, ASCC2, ASIC3, ASNSD1, ASPH, ASPSCR1, ASRGL1, ASTN2, ASXL2, ATAD1, ATAD2B, ATAD5, ATF7, ATG3, ATG4B, ATL1, ATL3, ATM, ATN1, ATOH7, ATP1B1, ATP5F1A, ATP5F1C, ATP5F1E, ATP5ME, ATP5MF, ATP5MG, ATP5MJ, ATP5MK, ATP5PB, ATP5PD, ATP5PF, ATP6V0B, ATP6V0E2, ATP6V1A, ATP6V1B2, ATP6V1C1, ATP6V1E1, ATP6V1G1, ATP7A, ATP9B, ATXN2L, ATXN7L3B, B3GALNT1, B3GALT4, B3GLCT, B3GNT2, B3GNT5, B3GNT8, B3GNT9, B4GAT1, BACE1, BAG4, BAIAP2, BBIP1, BBS1, BBS9, BCAP31, BCAS2, BCKDK, BCLAF3, BCO1, BCO2, BDH2, BDNF, BDP1, BEAN1, BEND4, BEND6, BEST1, BEX1, BEX3, BGN, BICD2, BIVM, BLCAP, BLOC1S2, BLOC1S5, BMERB1, BMI1, BMP2K, BMP8A, BOD1, BORCS5, BORCS6, BPTF, BRD10, BRD2, BRD4, BROX, BRPF1, BRSK2, BRWD3, BSG, BSN, BTBD17, BTBD18, BTN3A2, C11orf68, C12orf57, C12orf71, C12orf75, C14orf119, C14orf132, C15orf62, C16orf96, C18orf21, C18orf54, C1QL4, C1QTNF5, C1orf122, C1orf162, C20orf204, C2CD2L, C2CD3, C2orf68, C2orf72, C3orf62, C3orf80, C4orf54, C5AR1, C9orf78, CAAP1, CABCOCO1, CACFD1, CACNA1A, CACNA2D3, CACUL1, CALCOCO2, CALM1, CALM2, CALM3, CAMSAP2, CANT1, CANX, CAP1, CAPN12, CAPS2, CAPZA2, CARD9, CARF, CARM1, CARMIL3, CASD1, CASKIN1, CATSPER2, CBLN3, CBX1, CBX6, CBX8, CC2D1A, CCDC106, CCDC107, CCDC12, CCDC120, CCDC125, CCDC126, CCDC138, CCDC14, CCDC146, CCDC148, CCDC160, CCDC175, CCDC180, CCDC183, CCDC186, CCDC190, CCDC30, CCDC43, CCDC57, CCDC88B, CCM2, CCNF, CCNI2, CCPG1, CCT5, CCZ1B, CD14, CD151, CD2BP2, CD55, CDAN1, CDC16, CDC26, CDC40, CDC42SE2, CDC50A, CDCP1, CDH15, CDK1, CDK10, CDK12, CDK15, CDK5, CDK5R1, CDPF1, CEBPD, CEL, CELA2B, CELF3, CELSR2, CEMP1, CENPP, CENPX, CEP135, CEP15, CEP164, CEP20, CEP295NL, CEP350, CEP43, CEP44, CEP70, CEP95, CERKL, CES4A, CETN3, CFAP299, CFAP46, CFAP53, CFAP54, CFAP70, CFAP91, CFB, CFP, CGGBP1, CGN, CHAMP1, CHCHD1, CHCHD10, CHCHD2, CHCHD4, CHD1, CHD7, CHD9, CHIC1, CHID1, CHM, CHMP1B, CHRM3, CHSY1, CHURC1, CIAO1, CIAO2B, CIMAP3, CISD1, CISD2, CIZ1, CLASRP, CLCN3, CLDN6, CLEC14A, CLEC5A, CLIC4, CLK2, CLPP, CLTA, CLTB, CLUH, CLVS2, CMIP, CMPK1, CMTM4, CMTR2, CNGA1, CNKSR2, CNOT6L, CNOT7, CNPY1, CNR1, CNST, CNTF, CNTN2, COA3, COA5, COG7, COL1A2, COMMD3, COMMD5, COMMD6, COMMD8, COPRS, COPS2, COPS3, COPS4, COPS5, COPS8, COQ10B, CORO7, COX11, COX18, COX19, COX20, COX4I1, COX6A1, COX6B1, COX7A2, COX7A2L, COX7B, COX7C, COXFA4, COXFA4L2, CPLANE1, CPLX3, CPNE1, CPSF7, CPT1B, CRCP, CREBRF, CRK, CRLF3, CRTC3, CRYL1, CRYZL1, CSAD, CSF1, CSGALNACT2, CSK, CSNK1E, CSNK2A3, CSTF3, CTBP1, CTC1, CTDSPL2, CTIF, CTNNBIP1, CTPS1, CTSO, CTXN1, CTXN2, CUL5, CWC22, CXCL5, CXXC5, CYB5D2, CYB5R5, CYC1, CYP2D6, CYP7B1, CYSLTR1, CZIB, DACT1, DAXX, DCAF4L1, DCAF6, DCBLD1, DCLRE1C, DCPH1, DCTN1, DCTN2, DCTN3, DCTPP1, DCUN1D5, DDAH2, DDX10, DDX28, DDX39B, DDX3X, DDX41, DDX46, DDX47, DENND1A, DENND4A, DGAT1, DGCR6L, DHFR2, DHX16, DHX37, DHX38, DIAPH2, DIO1, DIPK2A, DIPK2B, DIRAS3, DIS3L2, DISP2, DLAT, DLG5, DLST, DMAP1, DNAAF5, DNAJB14, DNAJB9, DNAJC14, DNAJC18, DNAJC19, DNAJC24, DNAJC5G, DNAJC9, DNHD1, DOLK, DONSON, DOP1B, DORIP1, DOT1L, DPF2, DPF3, DPP6, DPP9, DPY19L3, DPY19L4, DRC10, DRC3, DRICH1, DSTN, DTD1, DUS1L, DUSP19, DUSP8, DUT, DYNC1H1, DYNLT2B, DYNLT3, DZIP3, E2F6, ECHDC1, ECHS1, ECT2, EDC3, EDEM3, EDNRA, EEF1A1, EEF1B2, EFCAB7, EGFL8, EGLN1, EHBP1L1, EHMT1, EI24, EID1, EIF2AK4, EIF2B5, EIF2S2, EIF3H, EIF3M, EIF4A1, EIF4A2, EIF4E3, EIF4ENIF1, EIF5A, EIF5B, EIF6, ELAVL3, ELF2, ELOVL4, EMB, EMC10, EMC3, EMC4, EMC6, EML6, EMSY, EN2, ENDOG, ENGASE, ENKD1, ENOPH1, ENPP1, ENPP3, ENTPD8, EOMES, EP400, EPB41, EPC2, EPG5, EPHB1, EPM2AIP1, EPRS1, EPS15L1, ERCC5, ERCC6, ERCC6L, ERCC6L2, ERVFRD-1, ERVW-1, ESD, ETFDH, ETFRF1, EVL, EXOC7, EXOG, EXOSC4, EYA3, EYS, FAABTP, FAAP100, FABP7, FADS3, FAM110C, FAM111A, FAM131B, FAM149B1, FAM171A2, FAM174A, FAM204A, FAM20B, FAM20C, FAM220A, FAM228A, FAM234A, FAM47E, FAM50B, FAM90A1, FAM91A1, FANCC, FANCI, FANCM, FASTKD1, FASTKD5, FAT3, FAU, FBH1, FBLL1, FBRS, FBXL15, FBXO11, FBXO34, FBXO45, FCHO2, FEM1B, FGFR4, FGGY, FHIP2B, FIS1, FITM2, FKBP11, FLI1, FLNA, FLOT1, FLOT2, FLRT3, FLT3, FMC1-LUC7L2, FMN1, FMN2, FMNL1, FNBP1, FNBP4, FNDC10, FNIP1, FOXK1, FOXRED1, FPR2, FRAT2, FRMD5, FRMPD4, FSIP2, FTH1, FUNDC2, FUT1, FUT9, FXYD2, FYB2, FYCO1, FZD4, G3BP2, GABRA5, GABRA6, GABRB2, GAK, GAL3ST4, GALNT4, GANC, GAPVD1, GARIN1A, GAS2, GAS2L1, GATA2, GATAD1, GBP2, GCA, GCC2, GCSH, GET1, GET3, GET4, GFPT1, GGA3, GGPS1, GGTA1, GHITM, GIGYF1, GIMAP5, GIMAP8, GJA1, GK, GK5, GLCE, GLIPR1L2, GLRX, GLRX5, GLS2, GLT1D1, GLUD2, GLYR1, GMFB, GMPS, GNAI1, GNB2, GNG7, GOLGA8S, GOLIM4, GOLM2, GOLPH3, GPAT2, GPATCH11, GPATCH3, GPATCH4, GPER1, GPM6A, GPR132, GPR135, GPR151, GPR160, GPR171, GPR34, GPR52, GPR85, GPRASP2, GPS1, GPSM3, GPX2, GPX4, GRAMD1C, GRB7, GRHPR, GRID1, GRIK1, GRIK5, GRIN2A, GRIN3A, GRINA, GSN, GSTA4, GSTK1, GSTO1, GTF2A2, GTF2H5, GTF3C6, GUF1, GUK1, GUSB, GVQW3, GXYLT2, GYPE, H2AX, H2AZ1, H3-3A, H3C4, HACD4, HACL1, HAT1, HAUS3, HAUS6, HCN3, HDAC3, HDGF, HDHD2, HECTD2, HECTD4, HEG1, HELLS, HELZ, HEPN1, HERC3, HES7, HEXA, HEYL, HIBCH, HID1, HIGD2A, HIKESHI, HINT1, HK1, HK3, HLA-DMB, HLA-DPA1, HLA-DPB1, HMCES, HMGCLL1, HMGN4, HMGN5, HNRNPA0, HNRNPDL, HNRNPF, HNRNPH2, HNRNPUL1, HPSE2, HRH1, HS3ST4, HS3ST5, HSBP1, HSF1, HSPA4, HSPB2, HSPB8, HTR1D, HTR1F, HYI, HYPK, IARS1, ICE1, IDH3A, IER3IP1, IFIT5, IFNAR1, IFNLR1, IGIP, IKZF1, IL13RA1, IL15, IL16, IL3RA, IL6ST, ILRUN, IMP3, INAFM1, INF2, INPP5E, INPP5J, INSIG2, INSM1, INSYN1, INTS1, INTS11, INTS3, INTS8, IP6K1, IPMK, IQCB1, IQSEC1, IRAK4, IRF2BP2, IRGQ, ISCA1, IST1, ITFG1, ITGB1, ITIH3, ITPRID1, ITPRIPL1, ITPRIPL2, ITSN1, JAKMIP2, JCAD, JMJD7-PLA2G4B, JTB, JUND, KAT2A, KATNAL2, KAZN, KBTBD2, KBTBD3, KCMF1, KCNA4, KCNC1, KCNE4, KCNJ12, KCNJ14, KCNK12, KCNQ3, KCTD11, KCTD18, KCTD3, KCTD8, KDM2A, KDM4B, KDM6A, KGD4, KIAA0040, KIAA0232, KIAA1143, KIAA1328, KIAA1586, KIAA1671, KIAA1958, KIF19, KIF5B, KIFBP, KIRREL3, KLF15, KLHDC1, KLHL11, KLHL15, KLHL25, KLHL29, KLHL3, KLHL34, KLHL41, KLHL6, KLHL9, KLLN, KMT2B, KMT2D, KRTCAP3, KSR2, KYAT1, L1CAM, L3MBTL1, L3MBTL4, LAMTOR2, LAPTM5, LARP4, LARP7, LATS2, LAYN, LCAT, LCLAT1, LCMT2, LCNL1, LDHAL6B, LEAP2, LENG8, LEPROT, LETM1, LETM2, LGALS4, LIMD2, LIN37, LINC02798, LINGO3, LINS1, LITAF, LMAN2, LMNB2, LMTK1, LMTK2, LMTK3, LNP1, LOC122539214, LOC124900286, LOC124900467, LONP1, LONRF3, LPCAT3, LPCAT4, LPL, LRBA, LRCH2, LRCH3, LRFN3, LRIG2, LRP1, LRP10, LRPPRC, LRRC34, LRRC37A3, LRRC37B, LRRC46, LRRC49, LRRC58, LRRC66, LRRC70, LRRC71, LRRC8B, LRRC8C, LRRD1, LRRN3, LRRN4, LRRTM3, LSM2, LSM4, LTAP1, LURAP1, LY6G5C, LY6H, LYG1, LYN, LYNX1, LYRM9, LYSMD2, LYSMD3, LZIC, MAB21L1, MAB21L3, MACO1, MAFF, MAGEF1, MAGEH1, MAGI2, MAGOH, MAML1, MAML3, MAMSTR, MAN1A1, MAN1C1, MANEA, MANEAL, MANSC4, MAP1LC3B2, MAP2K5, MAP3K11, MAP3K3, MAP7D2, MAPDA, MAPK12, MAPK1IP1L, MAPK7, MAPK8IP3, MAPKBP1, MAPT, MARCHF10, MARCHF6, MARF1, MAST1, MATCAP1, MAU2, MB21D2, MBLAC1, MBNL1, MCCD1, MCF2L, MCM3AP, MCMDC2, MCRIP1, MCRS1, MDM4, MEA1, MEAK7, MECP2, MED14, MED15, MED4, MED8, MEP1B, MESP1, METTL15, METTL3, MEX3D, MFSD12, MFSD8, MGAT4B, MGRN1, MICAL3, MICOS10, MICOS13, MIDEAS, MIER1, MIER3, MINDY3, MIS18A, MITD1, MKKS, MKLN1, MLF1, MLLT11, MLST8, MLXIP, MMGT1, MMP19, MMP24OS, MMS19, MOAP1, MOB2, MOB3A, MORC4, MORF4L1, MORF4L2, MOV10, MPEG1, MPPED1, MPRIP, MRFAP1L1, MRFAP1L2, MRNIP, MRPL10, MRPL11, MRPL12, MRPL24, MRPL35, MRPL36, MRPL40, MRPL49, MRPL50, MRPL51, MRPL54, MRPL55, MRPL57, MRPS11, MRPS22, MRPS30, MRPS6, MS4A4E, MS4A7, MSH5, MSH6, MSRA, MSRB3, MSS51, MST1R, MTARC1, MTCH1, MTERF3, MTF2, MTM1, MTMR10, MTMR12, MTOR, MTRES1, MTUS2, MTX2, MUC1, MUC19, MUC4, MX1, MYBL1, MYCBP, MYL12B, MYL5, MYO15B, MYO18A, MYO6, MYOG, MYPOP, MYT1, MZT1, MZT2B, N4BP2L1, N4BP2L2, NAA15, NAA16, NAA25, NAA60, NAB1, NAB2, NABP2, NACAD, NADSYN1, NAE1, NAIP, NAP1L4, NAP1L5, NAPB, NAPG, NAXE, NBAS, NBR1, NCKAP5L, NCKIPSD, NCOR1, NCOR2, NDFIP2, NDST2, NDUFA1, NDUFA11, NDUFA13, NDUFA5, NDUFA6, NDUFA9, NDUFAF1, NDUFAF3, NDUFAF4, NDUFB10, NDUFB11, NDUFB3, NDUFB5, NDUFB8, NDUFB9, NDUFC2, NDUFS5, NECTIN3, NEDD8, NEGR1, NEK5, NEK9, NELFA, NELFB, NEMF, NEURL4, NEUROD2, NEUROG2, NFAM1, NFASC, NFATC2IP, NFIC, NFKBIL1, NFRKB, NFS1, NGRN, NHLRC3, NHP2, NINJ2, NLGN2, NLGN4Y, NLRP2B, NMD3, NME1, NME9, NMNAT3, NMT2, NOC4L, NOG, NOL7, NOLC1, NOM1, NOS3, NPAP1, NPAS2, NPAT, NPC1, NPEPPS, NPIPA1, NPIPA7, NPIPB11, NPIPB2, NPIPB4, NPIPB5, NPM1, NPNT, NPPC, NPTXR, NQO1, NR1D2, NR2F6, NR3C2, NRAS, NRBP2, NRIP1, NRIP3, NRXN1, NSD1, NSD3, NSUN3, NSUN6, NSUN7, NT5C3B, NTAQ1, NTSR2, NUDT12, NUDT21, NUDT6, NUMB, NUP98, NUTM2F, NXPH2, NXPH4, NXT1, OAZ2, OBI1, OCIAD2, OCLN, OGA, OGFOD3, OGG1, OGT, OLFML2B, OLR1, OMA1, OPA1, OPLAH, OR2AE1, OR52W1, ORC3, ORC5, ORMDL1, OSBP2, OSBPL11, OSCAR, OSER1, OTUD7A, P2RY14, P4HB, PABIR3, PABPC1L2A, PACS1, PACS2, PAFAH1B2, PAIP2, PAK1IP1, PALM3, PANK1, PAPSS2, PAQR3, PAQR7, PAQR8, PARD6G, PARK7, PARVA, PATE3, PBOV1, PBX2, PCBD2, PCBP2, PCCA, PCDH1, PCDH18, PCDH9, PCDHAC1, PCDHAC2, PCDHGA11, PCDHGA12, PCDHGA7, PCDHGA8, PCDHGB3, PCDHGB4, PCGF3, PCMT1, PCMTD1, PCNA, PCNX3, PCNX4, PCP2, PCP4L1, PCYT1A, PCYT2, PDCL, PDE2A, PDE4B, PDE7B, PDIA6, PDSS1, PDXP, PDZD2, PEAR1, PEDS1, PEF1, PEG10, PELI3, PELO, PELP1, PEX13, PEX5, PFDN5, PGA4, PGA5, PGAM1, PGAM5, PGAP1, PGBD1, PGBD4, PGRMC2, PHF10, PHF21A, PHF6, PHIP, PHYKPL, PIANP, PIAS3, PIDD1, PIGF, PIGX, PIH1D2, PIK3CA, PINK1, PIP4P1, PIP5K1A, PIP5K1C, PJA1, PJVK, PKD1L2, PKIA, PKIB, PKNOX2, PLA2G4B, PLA2G6, PLA2R1, PLEKHB2, PLEKHG4, PLEKHM3, PLEKHO2, PLK1, PLPPR4, PLRG1, PLSCR1, PLSCR3, PLXNA4, PLXNB2, PLXNB3, PM20D2, PNMA2, PNMA5, PNMA6F, PNMA8B, PNOC, PNPLA2, POGLUT2, POGLUT3, POGZ, POLD4, POLG2, POLL, POLR1C, POLR2G, POLR2K, POLR3K, POM121, POMP, POP7, POU2F1, POU5F1B, POU5F2, PPA1, PPARD, PPCDC, PPEF2, PPFIA3, PPHLN1, PPIA, PPIB, PPIG, PPIL1, PPIL6, PPIP5K1, PPIP5K2, PPM1B, PPM1E, PPP1CA, PPP1CC, PPP1R2, PPP1R26, PPP1R3E, PPP3R2, PPP4R1, PPP6R1, PRC1, PRDX3, PRDX5, PRELP, PREPL, PRKAG1, PRKAR1A, PRKAR1B, PRMT2, PRMT9, PROM2, PROS1, PRPF18, PRPF4, PRPF8, PRR12, PRR3, PRR36, PRRC2A, PSAP, PSAPL1, PSG1, PSG2, PSG3, PSG4, PSG9, PSIP1, PSMA1, PSMA2, PSMB10, PSMB4, PSMB6, PSMB7, PSMB8, PSMC2, PSMC3, PSMD10, PSMD12, PSMD4, PSTK, PTDSS1, PTP4A2, PTPA, PTPN11, PTPN13, PTPRCAP, PTPRT, PTTG1IP, PUF60, PUS7L, PWWP2B, PWWP3B, R3HCC1L, RAB11B, RAB12, RAB2A, RAB33A, RAB33B, RAB35, RAB37, RAB39B, RAB43, RAB8A, RAB9B, RABEPK, RABGGTB, RABIF, RABL2A, RABL6, RACGAP1, RAD17, RAD23A, RAD54L2, RADIL, RALGAPA2, RAN, RANBP10, RANBP2, RAP1A, RAP1GDS1, RAP2A, RAPGEF6, RAPH1, RASA3, RASEF, RASGRP1, RASGRP4, RASSF3, RAVER2, RBBP4, RBFOX3, RBM12B, RBM15, RBM19, RBM26, RBM43, RBM48, RBM4B, RBPJ, RBPMS, RCAN2, RCE1, RDH16, REEP4, REEP5, RESF1, RFK, RFX1, RGL2, RGL4, RGS7BP, RHO, RHOBTB3, RHOF, RHOG, RHOT1, RIC8A, RICTOR, RIMKLA, RIN2, RIOX2, RLIM, RND1, RNF128, RNF152, RNF180, RNF181, RNF182, RNF19B, RNF208, RNF34, RNF44, RNF5, RPE, RPF2, RPL10A, RPL11, RPL12, RPL13, RPL13A, RPL15, RPL17, RPL17-C18orf32, RPL21, RPL22L1, RPL23, RPL23A, RPL24, RPL26, RPL27, RPL27A, RPL30, RPL35, RPL36, RPL37A, RPL39L, RPL4, RPL5, RPL7A, RPLP2, RPN1, RPP30, RPRD2, RPS11, RPS12, RPS14, RPS15A, RPS18, RPS19BP1, RPS21, RPS23, RPS24, RPS25, RPS3A, RPS6KB2, RPS8, RPS9, RPUSD2, RSBN1L, RSL24D1, RSPH9, RTCA, RTEL1, RTL10, RTL8B, RUSC1, RUSF1, RXFP3, RYR3, S100A11, S100A6, S100A9, S100PBP, S1PR2, S1PR3, SACK1G, SACM1L, SAE1, SAMD12, SAMD13, SAMD14, SAMD4B, SAMSN1, SAP18, SAR1B, SBNO1, SCAF11, SCAF4, SCAF8, SCAMP5, SCAND1, SCFD2, SCLT1, SCN4B, SCN8A, SCOC, SCRN1, SCRT2, SCUBE2, SCUBE3, SDE2, SDHAF1, SDHB, SDHD, SEC11C, SEC16A, SELENOI, SELENON, SELENOT, SEMA3D, SEMA6B, SENP8, SEPTIN5, SEPTIN8, SEPTIN9, SERF2, SERP2, SERPINA3, SERTM1, SETD1B, SETD5, SETD9, SF1, SF3A2, SFI1, SFT2D2, SFTPB, SFXN4, SGCD, SGCZ, SGO2, SGPP1, SGSM2, SH2B1, SH2D1A, SH3BGR, SH3BGRL2, SH3GL1, SH3GL3, SH3PXD2A, SH3RF3, SHC1, SHISA2, SHISA7, SHISA9, SHMT1, SHPRH, SIAH1, SIN3A, SIN3B, SIPA1L3, SKIC3, SLC16A1, SLC16A11, SLC16A3, SLC16A4, SLC22A14, SLC25A18, SLC25A20, SLC25A26, SLC25A27, SLC25A29, SLC25A30, SLC25A37, SLC25A4, SLC25A45, SLC25A46, SLC26A1, SLC26A11, SLC26A5, SLC29A2, SLC31A1, SLC35A1, SLC35A4, SLC35B2, SLC38A10, SLC38A11, SLC38A6, SLC38A9, SLC39A13, SLC39A6, SLC43A2, SLC47A2, SLC4A10, SLC4A1AP, SLC4A5, SLC52A1, SLC5A2, SLC66A3, SLC6A1, SLC7A7, SLC9A6, SLC9A9, SLC9B2, SLFN11, SLFN5, SLIRP, SLIT1, SLX4, SMAD2, SMAD3, SMARCA4, SMARCA5, SMC2, SMC5, SMCR8, SMG1, SMG8, SMIM10L2B, SMIM12, SMIM13, SMIM26, SMIM29, SMIM7, SMIM8, SMS, SMYD4, SNAI1, SNAP25, SNAPC3, SNAPC4, SNAPC5, SNCG, SNRK, SNRNP25, SNRPD1, SNTB1, SNX3, SOCS5, SOD1, SOSTDC1, SOX1, SP3, SPAAR, SPACDR, SPATA2, SPATA25, SPATC1, SPDYE1, SPDYE3, SPDYE5, SPIDR, SPIN1, SPIN3, SPINDOC, SPINK9, SPINT2, SPIRE1, SPIRE2, SPMIP3, SPN, SPNS3, SPRN, SPTBN2, SPTSSB, SRARP, SRD5A3, SREK1IP1, SRGAP3, SRL, SRP9, SRPRA, SRPRB, SRRM1, SRRM2, SRRM3, SRRM5, SRSF1, SRSF10, SRSF12, SSB, SSH2, SSNA1, SSR2, SSR4, SSTR2, ST6GALNAC4, ST8SIA3, STARD9, STAT2, STAT6, STOM, STOML2, STOX2, STRBP, STRC, STUM, STX12, STX16, STX17, STXBP4, STXBP6, SUCLA2, SUCLG1, SULT1A2, SULT4A1, SUMF1, SUMO1, SURF2, SURF4, SUSD5, SUZ12, SV2A, SVEP1, SWSAP1, SYCE1, SYCP3, SYMPK, SYNCRIP, SYNGAP1, SYNJ1, SYNJ2BP, SYNPO, SYT16, SYT9, SYTL1, SYTL3, SYVN1, SZT2, TAC4, TACC1, TADA1, TAF1, TAF1D, TAF7, TAGLN2, TAGLN3, TANC2, TAPBP, TAPT1, TARS2, TAS1R3, TAS2R39, TAS2R4, TATDN2, TBC1D14, TBC1D20, TBC1D24, TBC1D26, TBC1D31, TBC1D8, TBC1D8B, TBC1D9B, TBCD, TBCK, TBK1, TBKBP1, TCAF2, TCAIM, TCEA1, TCEA2, TCEA3, TCEAL3, TCEAL8, TCF4, TCP10L, TCTA, TCTN1, TDRD6, TDRD7, TDRP, TEKTIP1, TENT5B, TEP1, TERF1, TERF2IP, TEX10, TGFBR2, TGIF1, TGS1, THAP1, THAP5, THAP6, THAP7, THOC2, THRSP, THYN1, TIAM2, TIGD1, TIGD2, TIGD3, TIGIT, TIMM8B, TIPRL, TIRAP, TLCD3A, TLCD5, TLK1, TM9SF2, TMA16, TMC2, TMCO1, TMED3, TMED6, TMEM102, TMEM106B, TMEM129, TMEM141, TMEM145, TMEM158, TMEM167A, TMEM182, TMEM192, TMEM201, TMEM212, TMEM214, TMEM229A, TMEM231, TMEM233, TMEM237, TMEM240, TMEM259, TMEM26, TMEM39A, TMEM39B, TMEM45A, TMEM52, TMEM59, TMEM63A, TMEM68, TMEM70, TMEM8B, TMSB4X, TMT1A, TMTC3, TNFRSF10D, TNFSF12, TNRC18, TNXB, TOM1L2, TOMM20, TOMM70, TONSL, TOP1MT, TOPAZ1, TPCN1, TPCN2, TPH2, TPI1, TPP1, TPP2, TPPP, TPRG1L, TRA2A, TRABD, TRANK1, TRAPPC11, TRAPPC12, TRAPPC13, TRAPPC2L, TRAPPC6B, TRAPPC8, TRARG1, TRIM17, TRIM2, TRIM33, TRIM37, TRIM4, TRIM56, TRIR, TRMT10B, TRMT112, TRMT5, TRMT9B, TRPV3, TSEN54, TSHZ1, TSHZ2, TSLIG3B, TSPAN18, TSPAN3, TSPAN5, TSPYL6, TSR1, TSSC4, TSSK3, TTC3, TTC33, TTC34, TTLL3, TTLL4, TUB, TUBA1B, TUBA8, TUBB3, TUG1, TUNAR, TUSC1, TUT4, TVP23C, TWF1, TXLNB, TXNL4A, TXNRD3, TYW1, TYW3, U2SURP, UAP1L1, UBAP1L, UBASH3B, UBB, UBE2B, UBE2E1, UBE2F, UBE2G1, UBE2G2, UBE2J2, UBE2O, UBE2Q1, UBE2V2, UBE3D, UBE4B, UBL3, UBL5, UBL7, UBN2, UBR1, UBTD2, UBXN2A, UBXN2B, UBXN6, UBXN7, UCHL1, UCKL1, UEVLD, UGP2, UHRF2, UMODL1, UNC5C, UNC79, UQCC4, UQCR11, UQCRB, UQCRH, UQCRQ, UROD, UROS, USF1, USF3, USP12, USP17L13, USP24, USP49, USP51, USP54, USP7, UTP15, UVRAG, UXT, VAMP2, VAMP7, VAT1L, VAV1, VAV3, VBP1, VCPIP1, VDAC1, VIRMA, VN1R1, VOPP1, VPS37B, VPS39, VPS53, VSNL1, VTI1A, VWA1, VWA5B2, VWC2, VXN, WASF2, WASHC4, WASHC5, WBP2NL, WBP4, WDPCP, WDR33, WDR41, WDR49, WDR73, WDR75, WDR81, WDR89, WDR91, WNK2, WNK3, WNT2B, WRN, WSB2, XKR6, XKR7, XPO7, XRCC6, XRRA1, XTBD1, YEATS4, YES1, YIF1B, YIPF5, YIPF6, YLPM1, YOD1, YRDC, YTHDF2, YWHAB, YWHAH, YWHAQ, ZACN, ZBED5, ZBTB10, ZBTB18, ZBTB20, ZBTB26, ZBTB33, ZBTB35, ZBTB38, ZBTB39, ZBTB40, ZBTB6, ZC3H11D, ZC3H4, ZC3H6, ZC3H7A, ZCCHC3, ZDBF2, ZDHHC11, ZDHHC16, ZFHX2, ZFHX3, ZFP2, ZFP41, ZFP82, ZFP91, ZFPM2, ZFYVE28, ZFYVE9, ZGLP1, ZGPAT, ZHX1, ZHX3, ZIC4, ZKSCAN3, ZKSCAN8, ZMAT2, ZMIZ1, ZMYM1, ZMYM4, ZMYM6, ZNF12, ZNF134, ZNF136, ZNF138, ZNF141, ZNF142, ZNF146, ZNF154, ZNF16, ZNF160, ZNF169, ZNF17, ZNF180, ZNF182, ZNF197, ZNF212, ZNF222, ZNF226, ZNF230, ZNF24, ZNF248, ZNF254, ZNF256, ZNF286A, ZNF292, ZNF30, ZNF316, ZNF318, ZNF32, ZNF320, ZNF329, ZNF334, ZNF335, ZNF33A, ZNF33B, ZNF341, ZNF345, ZNF382, ZNF383, ZNF384, ZNF396, ZNF397, ZNF398, ZNF407, ZNF417, ZNF425, ZNF43, ZNF438, ZNF439, ZNF440, ZNF454, ZNF461, ZNF467, ZNF48, ZNF480, ZNF487, ZNF490, ZNF497, ZNF507, ZNF517, ZNF518A, ZNF518B, ZNF519, ZNF521, ZNF525, ZNF547, ZNF551, ZNF552, ZNF554, ZNF555, ZNF559, ZNF562, ZNF564, ZNF565, ZNF569, ZNF57, ZNF578, ZNF581, ZNF589, ZNF592, ZNF615, ZNF618, ZNF621, ZNF623, ZNF624, ZNF630, ZNF644, ZNF646, ZNF652, ZNF660, ZNF665, ZNF667, ZNF681, ZNF687, ZNF721, ZNF726, ZNF732, ZNF746, ZNF750, ZNF75A, ZNF765, ZNF772, ZNF774, ZNF791, ZNF792, ZNF793, ZNF808, ZNF81, ZNF814, ZNF827, ZNF829, ZNF83, ZNF830, ZNF836, ZNF841, ZNF844, ZNF845, ZNF875, ZNF880, ZNF883, ZNF891, ZNF892, ZNF93, ZNG1A, ZNG1C, ZSCAN12, ZSCAN26, ZSCAN32, ZSWIM1, ZYG11B
Column: 13104_2018_3594_MOESM2_ESM.xlsx-OutASD1C-Unnamed_67
Caption: This data is part of a large RNA-Seq repository on post-mortem human brain tissue (**3**)  Additional file 2. The constructed networks from the Parikshak et al. dataset [19]

Paper: PMC6050725 (part 2 of 8)
